Paper: PMC12856512
Gene lists read by software from the paper's tables and supplementary files (Rummagene). Names were converted to human gene symbols, whatever the organism studied; row order is not kept.

Column: ACR2-8-e70165.nxml-Table_4-Gene
Genes (6): IFI27, IFI44L, IFIT1, ISG15, RSAD2, SIGLEC1
